Paper: PMC11339313
Gene lists read by software from the paper's tables and supplementary files (Rummagene). Names were converted to human gene symbols, whatever the organism studied; row order is not kept.

Column: 41467_2024_51580_MOESM1_ESM.pdf-2-A
Genes (22): ALDOB, APOA1, APOA4, APOC3, AQP8, CA1, CA12, CA2, CA4, CDX2, CKB, CUBN, FABP6, FXYD3, HSPB1, RBP2, SATB2, SERPINA1, SLC26A3, SLC37A2, SLC6A19, SMIM24

Column: 41467_2024_51580_MOESM1_ESM.pdf-5-APOA1
Genes (8): APOB, BEST4, CD79A, CHGA, IRAG2, MUC2, OTOP2, TFF3

Column: 41467_2024_51580_MOESM1_ESM.pdf-6-IGHA1
Genes (8): C1QA, C1QB, CD3D, CD3G, GZMA, KIT, NCOR2, VWF

Column: 41467_2024_51580_MOESM1_ESM.pdf-8-ABCA8CFD
Genes (5): ADH1B, CCN5, FBLN1, MFAP5, MGP

Column: 41467_2024_51580_MOESM1_ESM.pdf-38-ActiveRN_CASDET2
Genes (12): CCL20, CXCL2, CXCL3, IRF1, KLHDC8B, NOS2, PIGR, PLA2G2A, RGS12, STAT3, TMBIM1, TNFRSF1A

Column: 41467_2024_51580_MOESM1_ESM.pdf-38-KSR1
Genes (13): CCL20, CXCL2, CXCL3, CXCL5, IFNGR2, IRF1, NOS2, PIGR, PLA2G2A, SBNO2, STAT3, TMBIM1, TNFRSF1A

Column: 41467_2024_51580_MOESM1_ESM.pdf-40-Unnamed_0
Genes (22): ACSL6, ADAD1, CD244, CD40, EFCAB8, IL27, IL2RA, KIR2DL4, KIR3DL1, LITAF, PDE4A, PHACTR2, PTPN2, REL, RGS14, RIPK2, SLC16A10, SOCS1, TFR2, TNFRSF18, TNFRSF4, TNFSF8

Column: 41467_2024_51580_MOESM7_ESM.xlsx-Early_Enterocyte_TI-Unnamed_0
Genes (140): AKR1B10, AP3D1, APEH, APOA4, APOB, APOL6, ASL, ASS1, ATP11B, ATP2C2, ATP6V0D1, B4GALT1, BACE2, BIRC3, BOLA2B, CALR, CCL25, CCL28, CCND2, CD24, CD74, CDK2AP2, CDR2, CHMP2A, CIB1, CNTN4, COX14, CYBA, CYCS, DDX5, DEFA5, DHCR24, DMBT1, EIF2S2, FAM3D, FGD2, FNDC3B, GCNT3, GIPC1, GNB2, GPX2, GSDMB, GSTA1, GSTA2, GUCA2A, GUK1, HKDC1, HLA-B, HLA-DRA, HLA-DRB1, HLA-E, HLA-F, HM13, HMGCS2, HSPA5, ID1, IDH2, IFI27, IFITM3, IGF2R, IGFBP2, IRF1, JPT1, LCN2, LGALS9, LINGO1, LRP10, LSM7, LYN, MANF, MAP2K3, MDK, METTL15, MME, MRPS34, MT1F, MT1H, MUC1, MYDGF, MYO1C, NANS, P4HB, PDIA3, PDIA4, PDZK1IP1, PKP3, PLA2G2A, PLAAT4, PLAC8, PRUNE2, PSMA5, PSMB2, PSMB3, PSMB6, PSMB8, PSMB9, PSMD1, PSMD3, PSME1, PSME2, RABAC1, RAP1A, RARRES1, RASGEF1B, REG1B, REG3A, REG4, RNF180, RPN2, S100A11, SACK1E, SDF2L1, SEC61A1, SH3KBP1, SLC25A37, SLC26A3, SLC35B1, SLC37A1, SPICE1, SPINK1, SQOR, SSR3, SSR4, STAT1, STAT3, SUCLG2, SYNGR2, TAP2, TMED9, TMEM208, TMEM54, TMPRSS2, TPM4, TSPAN1, TXNDC17, UBB, UGT2B17, UQCR10, UQCRFS1, VCP

Column: 41467_2024_51580_MOESM7_ESM.xlsx-Intermediate_Enterocyte_TI-Unnamed_0
Genes (75): APOA1, APOC3, AQP1, BIRC3, CACNA1D, CCL25, CDC42EP5, CEACAM20, CPO, CUBN, CYP2J2, CYP3A4, CYP4F2, DEFA5, DMBT1, FMO1, GATM, GCNT1, GPX4, GSDMB, GSTA1, GSTA2, HDAC9, HLA-DPA1, HLA-DPB1, HLA-E, HLA-F, HPCAL1, HSP90AB1, IFI27, IGF2R, IRF1, KAZN, LCN2, LINGO1, MAOB, METTL15, MS4A10, MT1E, MT1F, MT1G, MT1H, MT1X, MUC2, MXD1, PAG1, PDZK1, PIGR, PLA2G2A, PLAAT4, PLB1, PRUNE2, PRXL2A, PSMB8, PSMB9, RASGEF1B, REG1A, REG1B, REG3A, S100A11, SLC2A5, SLC37A1, SLC5A12, SPICE1, SPINK1, STAT3, SUCLG2, TAPBP, TFF3, TGM2, TM4SF5, TMPRSS2, TSPAN1, UGT2B17, VPS35

Column: 41467_2024_51580_MOESM7_ESM.xlsx-Mature_Enterocyte_TI-Unnamed_0
Genes (135): ACAP2, ACOT2, ADAMTSL1, ADD3, ANKRD31, ARID3A, ARMC9, ASB3, ASTN2, BCAS4, BIRC3, CANX, CCL25, CCNY, CLCA1, CLYBL, COX7B, CSDE1, CTSS, CYB5B, CYP2S1, CYP4F2, DCC, DEFA5, DENND4C, DMGDH, DNAJB1, DSG2, EBP, EML4, EPHA6, FAM13A, FHIT, FMO1, FOLH1, FXYD3, GCNT1, GPI, GPR15LG, GPR160, GPX4, GRIK2, GSTA1, GUCA2B, HLA-DMA, HLA-DPA1, HLA-DPB1, HLA-DQB1, HLA-E, HLA-F, HOXB7, HSP90AB1, ID1, ID2, IDH1, IFI27, IGF2R, IGFBP4, IMMP2L, KCNJ3, KLHL24, LHFPL2, LINGO1, METTL15, MLXIPL, MT-ND4L, MT1E, MT1F, MT1G, MT1H, MT2A, MTMR11, MUC2, MUC21, MXI1, NDRG1, NFKBIA, NKAIN2, NSUN2, OLFM4, PANK3, PAQR5, PCDH15, PDCD4, PIGR, PLAAT4, PLEKHA1, POF1B, PPDPF, PPP1CC, PRKN, PRXL2A, PSMB8, PSMB9, RAD51B, RAP1A, RARRES1, REG1A, REG1B, REG3A, RELCH, RPL10A, RPL17, RPL28, RPL35, RPL5, RPS15, RPS17, RPS21, RPS4X, RPS6, RPSA, RRBP1, RSRP1, SLC13A1, SLC28A2, SLC46A3, SPINK1, SREBF2, STAU2, STOM, SUCLG2, SULT2A1, TERF2, TFF3, TGM2, TMCC2, TSPAN1, TUBB, UBB, UBE3C, UGDH, UGT2B7, VKORC1, ZNF652

Column: 41467_2024_51580_MOESM7_ESM.xlsx-BEST4_OTOP2_TI-Unnamed_0
Genes (10): CEACAM5, GPX2, GRINA, IFITM3, LYZ, PARP9, PSME2, REG1A, REG1B, UBE2L6

Column: 41467_2024_51580_MOESM7_ESM.xlsx-Early_Colonocyte_AC-Unnamed_0
Genes (1160): AAMP, ABHD2, ABHD3, ABLIM1, ABO, ACAA2, ACADS, ACAT1, ACOX1, ACSL5, ACTG1, ACTN1, ACTR2, ACTR3, ADAR, ADD1, ADD3, ADH1C, ADH5, ADI1, ADTRP, AFDN, AGPAT3, AGR2, AHCYL1, AHCYL2, AHNAK, AHSA1, AK2, AK3, AKR1B10, AKR1C3, AKR7A2, AKR7A3, ALDH18A1, ALDH1A1, ALDH2, ALDH3A2, ALDH7A1, ALDOA, ALKBH7, ANKRD31, ANP32A, ANP32B, ANXA7, AP1M2, AP2A2, AP2B1, AP2M1, AP3B1, APEX1, APH1A, APLP2, APMAP, APP, APRT, ARB2A, ARCN1, ARF1, ARF3, ARF4, ARF6, ARHGAP1, ARHGAP21, ARHGAP32, ARHGEF40, ARHGEF7, ARID5B, ARL6IP1, ARPC1A, ARPC1B, ARPC2, ARPC3, ARPC4, ARPC5, ARSD, ASB3, ASS1, ATF4, ATG10, ATP10B, ATP1B1, ATP1B3, ATP5F1A, ATP5F1B, ATP5F1C, ATP5IF1, ATP5MC1, ATP5MC3, ATP5MF, ATP5MG, ATP5MJ, ATP5MK, ATP5PB, ATP5PD, ATP5PF, ATP5PO, ATP6AP1, ATP6V0B, ATP6V0E1, ATP6V1G1, ATP8A1, ATP8B1, ATP9A, ATRAID, AVL9, B2M, B4GALT1, BACE2, BAG1, BANF1, BBS9, BCKDHB, BCL10, BCL11A, BCL2, BCL2L14, BCOR, BIRC6, BLTP2, BOLA3, BRAF, BRD2, BRI3, BRI3BP, BRK1, BSG, BTF3, BTG1, C1QBP, CA1, CA11, CA2, CAAP1, CALCOCO2, CALM1, CALM2, CAMK2D, CAMK2N1, CANT1, CANX, CAP1, CAPN2, CAPN5, CAPNS1, CAPRIN1, CAPZA1, CARMIL1, CASP6, CASP7, CAST, CAT, CBR1, CCDC47, CCDC6, CCL28, CCND2, CCNI, CCSER1, CCT2, CD164, CD24, CD2AP, CD47, CD59, CD74, CD81, CD9, CD99, CDC42, CDC42SE2, CDH1, CDH11, CDH17, CDK16, CDK2AP2, CDKAL1, CDX1, CDX2, CEACAM5, CEMIP2, CERS6, CFDP1, CGN, CHCHD2, CHD4, CHMP3, CHMP4B, CHP1, CHP2, CIAO2A, CIRBP, CKAP4, CKMT1A, CKMT1B, CLCN3, CLDN15, CLIC1, CLINT1, CLNS1A, CLRN3, CLTA, CLTC, CLVS1, CMAS, CMBL, CMTM4, CNDP2, CNN3, CNNM4, CNOT2, CNPPD1, COA3, COMMD6, COP1, COPA, COPG1, COPZ1, COTL1, COX16, COX5A, COX5B, COX6A1, COX6C, COX7A2, COX7A2L, COX7B, COX7C, COX8A, COXFA4, COXFA4L3, CPT1A, CRLS1, CRTAP, CRYL1, CS, CSDE1, CSF1R, CSNK2B, CTBP1, CTDSP2, CTDSPL, CTNNA1, CTNNB1, CTNND1, CTSB, CTSC, CTSS, CTSZ, CTTN, CTTNBP2NL, CXADR, CYB5A, CYB5B, CYBA, CYC1, CYCS, CYFIP1, CYSTM1, DAP, DAZAP1, DAZAP2, DBI, DCAF6, DCAF7, DCTN2, DCTPP1, DDB1, DDC, DDOST, DDR1, DDX17, DDX39B, DDX5, DDX51, DECR1, DHCR24, DHFR, DHRS11, DHRS4, DHRS4L2, DHX9, DLST, DMBT1, DMGDH, DNAJB1, DNAJB11, DNAJC15, DNPH1, DSG2, DSP, DSTN, DTWD2, DTX4, DUS1L, DUSP16, DUT, DYNC1H1, DYNLL1, DYNLL2, DYNLRB1, DYNLT1, EAPP, EBPL, ECH1, ECHS1, EDF1, EEF1B2, EFHD2, EFNB1, EHF, EI24, EIF1, EIF1AX, EIF2AK1, EIF2S2, EIF2S3, EIF3F, EIF3H, EIF3I, EIF4A2, EIF4B, EIF4E2, EIF4EBP2, EIF4G1, EIF4G2, EIF4H, EIF5, EIF5A, EIF6, ELAPOR1, ELAVL1, ELF1, ELOB, ELOVL6, EMP2, ENPP3, ENSA, EPAS1, EPB41L4B, EPB42, EPCAM, EPS8, ERBB3, ERGIC1, ERGIC3, ERH, ERLIN1, ERP29, ESYT2, ETFA, ETNK1, ETS2, EWSR1, EXPH5, F11R, FA2H, FABP1, FAM107B, FAM120A, FAM13A, FAM162A, FAM177A1, FARSB, FAT1, FBXL17, FDFT1, FERMT1, FGFR2, FKBP1A, FKBP9, FNIP2, FOXO3, FTL, FUCA1, FXYD3, FZD5, G3BP1, GALNT1, GALNT11, GAREM1, GCC2, GCNT1, GCNT3, GDI2, GFPT1, GGT6, GHITM, GID8, GIPC2, GJB1, GLB1, GLRX5, GLT8D2, GLTP, GLUL, GNAS, GNG12, GNG5, GOLGB1, GOLIM4, GOLM2, GORASP2, GOT1, GOT2, GPA33, GPD1L, GPR15LG, GPR160, GPX1, GPX2, GRAMD4, GRSF1, GSPT1, GSR, GSTO1, GUCY2C, GXYLT2, H1-0, H2AJ, H2AZ2, H3-3B, H4C3, HADH, HADHA, HADHB, HDAC9, HDGF, HEBP2, HEPH, HERPUD1, HES1, HEXB, HEY1, HIGD2A, HINT1, HK2, HLA-A, HLA-B, HLA-C, HLA-DRA, HLA-DRB1, HLA-E, HLA-F, HMGB1, HMGCS2, HMGN1, HNMT, HNRNPA0, HNRNPA1, HNRNPA2B1, HNRNPA3, HNRNPAB, HNRNPC, HNRNPD, HNRNPF, HNRNPH3, HNRNPK, HNRNPM, HNRNPR, HNRNPU, HP1BP3, HS3ST4, HSD17B11, HSD17B4, HSP90AB1, HSP90B1, HSPA1A, HSPA1B, HSPA5, HSPA8, HSPA9, HSPD1, HSPE1, HTATIP2, ICA1, ICA1L, ID1, ID3, IDH1, IDH2, IER2, IFI27, IFITM3, IGBP1, IGF1R, IGF2BP2, IGF2R, IGFBP4, IGSF1, IL1RAPL1, IL6ST, ILF2, ILF3, IMMP2L, IMMT, IMPA2, INAVA, INTS10, IP6K2, IQGAP1, IRF2BP2, ISCU, IST1, ITM2B, ITM2C, JAG1, JTB, JUND, KALRN, KCMF1, KDELR1, KDELR2, KDM5B, KHDRBS1, KHSRP, KIAA0825, KIF5B, KLF13, KLF4, KLF6, KPNB1, KRT20, KRTCAP3, KTN1, LAD1, LAMP1, LAMTOR4, LAPTM4A, LAPTM4B, LCN2, LCOR, LDHA, LDHB, LEFTY1, LEPROT, LETMD1, LGALS3, LITAF, LMAN2, LMTK2, LNPK, LOC102724594, LRATD1, LRP1, LRP10, LRPPRC, LRRC19, LRRFIP2, LSM14A, LSM4, LSM7, LTA4H, LTAP1, LUC7L2, LUC7L3, MACROH2A1, MAGED1, MAN2B2, MAOA, MAP2K6, MAPK1, MAPK11, MAPK13, MARCHF6, MARCKS, MARCKSL1, MBNL1, MBTPS1, MCL1, MDH1, MDH2, MDN1, ME2, MED24, METTL8, MFF, MGAT4B, MGST1, MGST2, MGST3, MICU1, MID1, MIDN, MIER1, MKNK2, MKRN1, MLF2, MLLT10, MOB1A, MOB3B, MOGAT2, MORF4L1, MPC1, MPC2, MPZL1, MRFAP1, MRPL3, MRPL34, MRPL37, MRPL42, MRPL51, MRPS24, MRPS33, MRPS35, MSI2, MT1E, MT1G, MT1X, MT2A, MTCH1, MTCH2, MTMR11, MUC1, MUC13, MUC4, MYB, MYL12A, MYL12B, MYO5C, MYO6, NACA, NANS, NAPEPLD, NARS1, NBPF14, NBPF15, NBR1, NCBP2AS2, NCOA2, NCOA4, NDRG1, NDRG2, NDUFA1, NDUFA10, NDUFA12, NDUFA2, NDUFA3, NDUFA5, NDUFA6, NDUFA8, NDUFAB1, NDUFB1, NDUFB11, NDUFB2, NDUFB3, NDUFB4, NDUFB6, NDUFB7, NDUFB9, NDUFC1, NDUFC2, NDUFS1, NDUFS2, NDUFS3, NDUFS5, NECTIN3, NEO1, NET1, NFE2L1, NFE2L2, NFIB, NFKB1, NIPBL, NIPSNAP2, NOL4L, NONO, NOP10, NOP53, NOTCH1, NOX1, NPC2, NPM1, NQO1, NR2F6, NRDC, NSD3, NSF, NSUN2, NUCKS1, NUCLEOLIN, NXPE1, NXPE4, OAF, OAT, OCIAD1, OCIAD2, OGA, OLA1, OLFM4, OR2H2, OST4, OSTC, OXA1L, OXR1, PABPC1, PABPN1, PADI2, PAFAH1B1, PAFAH1B2, PAK1, PALLD, PANK3, PAPOLA, PAPSS2, PAQR8, PARK7, PARM1, PAWR, PBLD, PBX1, PCBD1, PCBD2, PCK1, PCK2, PCYOX1, PDCD4, PDCD6, PDCD6IP, PDE9A, PDHA1, PDIA3, PDIA4, PDLIM1, PDLIM5, PDS5A, PDXK, PEBP1, PFKFB2, PFN2, PGAM1, PGD, PGK1, PGM1, PGRMC1, PHB2, PHLPP1, PICALM, PID1, PIGT, PIP5K1B, PITX2, PKDCC, PKIB, PKM, PKP3, PLA2G12A, PLA2G2A, PLAC8, PLEKHB2, PLEKHJ1, PLP2, PNISR, PNRC1, POF1B, POGZ, POLR1D, POLR2E, POLR2J3, POMP, PPA1, PPA2, PPIA, PPIF, PPIG, PPM1G, PPP1CC, PPP1R14B, PPP1R1B, PPP2R1A, PPP2R5A, PPP2R5C, PPP6R3, PRDX3, PRDX6, PRELID3B, PREP, PRKCD, PRKCSH, PRR13, PRR15, PRR15L, PRRC2C, PRXL2A, PSAP, PSMA5, PSMA7, PSMB2, PSMB3, PSMB4, PSMB5, PSMB7, PSMB8, PSMD1, PSMD14, PSMD4, PSME3IP1, PTBP1, PTBP3, PTGES3, PTK6, PTMA, PTP4A1, PTP4A2, PTPN18, PTPRD, PTPRF, PTTG1IP, PUM1, PUM2, QARS1, RAB11A, RAB1A, RAB25, RAB2A, RAB3GAP2, RAB4A, RAB5B, RAB5C, RAB7A, RABAC1, RAC1, RALGAPA2, RAN, RANBP1, RAPGEF5, RASGEF1B, RBM3, RBM4, RBM41, RBMX, REEP5, REG1A, RELCH, REPIN1, RER1, RETSAT, RHAG, RHOA, RHOBTB3, RIN2, RNF10, RNF149, RNF167, RNF186, RNF5, RNPEP, RNPS1, ROCK2, RPL17, RPL21, RPL22, RPL30, RPL35, RPL36AL, RPL39, RPL4, RPL5, RPL6, RPL7, RPL9, RPN1, RPN2, RPS13, RPS15A, RPS25, RPS26, RPS27L, RPS3A, RPS6KA3, RPS7, RRBP1, RSRP1, RTCB, RTN4, RTRAF, S100A10, S100A14, S100A16, SAFB, SAMD12, SAP18, SARAF, SAT1, SCARB2, SCCPDH, SCO1, SCP2, SDC1, SDC4, SDCCAG8, SDHA, SDHB, SDHC, SDHD, SEC11A, SEC13, SEC61B, SEC61G, SEC62, SECISBP2, SEL1L3, SELENBP1, SELENOF, SELENOS, SEMA5A, SEPHS2, SERBP1, SERINC5, SERP1, SERPINB1, SERPINB11, SET, SETD3, SF3B3, SFN, SFPQ, SGMS1, SGPL1, SH3BGRL2, SH3GLB1, SH3KBP1, SH3RF1, SH3RF2, SH3YL1, SHISA5, SHROOM3, SIAE, SKAP2, SLC12A2, SLC1A5, SLC25A1, SLC25A11, SLC25A3, SLC25A31, SLC25A5, SLC25A51, SLC26A2, SLC30A4, SLC35A3, SLC35D2, SLC35F1, SLC35F5, SLC37A1, SLC38A1, SLC39A5, SLC41A2, SLC44A1, SLC67A1, SLIRP, SMAGP, SMARCD2, SMCO4, SMIM14, SMS, SND1, SNRPD2, SNRPF, SNRPG, SNU13, SNX5, SOD1, SOD2, SON, SORL1, SORT1, SOS1, SOX9, SPATS2L, SPCS1, SPCS2, SPG21, SPINK1, SPINT1, SPINT2, SPPL2A, SPTAN1, SPTBN1, SPTLC2, SQOR, SRI, SRP14, SRPK1, SRSF1, SRSF11, SRSF12, SRSF2, SRSF3, SRSF5, SRSF6, SRSF7, SSR2, SSR3, SSU72, ST13, ST6GAL1, ST6GALNAC1, STARD7, STEAP1B, STK39, STRBP, STT3A, STX3, SUB1, SUCLG1, SUCLG2, SULT1A1, SUMF1, SUMO2, SUMO3, SURF4, SYAP1, SYK, SYNJ2BP, TACC1, TAGLN2, TALDO1, TAPBP, TARDBP, TAX1BP1, TAX1BP3, TBCA, TCERG1, TECR, TFG, TFRC, TGIF1, TGOLN2, TJP1, TJP2, TKT, TLE1, TM7SF3, TM9SF2, TM9SF3, TMBIM1, TMBIM6, TMC5, TMCC2, TMED10, TMED2, TMED9, TMEM131, TMEM14C, TMEM164, TMEM170A, TMEM176A, TMEM176B, TMEM183A, TMEM238L, TMEM248, TMEM258, TMEM54, TMEM59, TMEM63A, TMEM87A, TMEM87B, TMEM98, TMEM9B, TMPRSS2, TMT1A, TMTC2, TOB1, TOMM20, TOMM22, TOMM7, TOP1, TOX3, TPD52, TPM3, TPMT, TRA2A, TRAK1, TRIM25, TRIM56, TRIP12, TSC22D1, TSG101, TSPAN14, TSPAN3, TSPAN31, TSPAN8, TSPYL1, TSTD1, TTC1, TTC17, TTC3, TTLL12, TUBB, TUFM, TXN, TXNDC17, TXNIP, UBA1, UBALD2, UBE2D3, UBE2E1, UBE2H, UBE2R2, UBE2V1, UBE3C, UBL5, UBR2, UFC1, UGDH, UGT2A3, UGT2B17, UQCRC2, UQCRFS1, USP10, USP22, USP7, USP9X, UTRN, VAMP8, VAPA, VAV3, VCL, VDAC1, VDAC2, VDAC3, VDR, VIL1, VMP1, VOPP1, VPS29, VPS35, VPS4B, VSIG10, VSIG2, WDR1, WDR11, WDR83OS, WIPF2, WSB1, XBP1, XIAP, XRCC5, YBX1, YBX3, YIF1A, YME1L1, YWHAB, YWHAE, YWHAQ, YWHAZ, YY1, ZBTB20, ZBTB7B, ZC3HAV1, ZDHHC3, ZDHHC7, ZFP36L1, ZFP36L2, ZMYM2, ZNF207, ZNF706, ZNRF2, ZRANB2, ZYG11B

Column: 41467_2024_51580_MOESM7_ESM.xlsx-Intermediate_Colonocyte_AC-Unnamed_0
Genes (48): AKR1B10, ASB3, BBS9, BCAS4, CA1, CCL15, CD74, CEACAM5, DAPK3, DLG2, DMBT1, DMGDH, EGLN1, HLA-DRB1, HLA-F, HPSE2, HSD17B2, HSPA1A, ICA1L, IFI27, IFITM3, IGF2R, IGFBP4, IGSF1, JAK2, LCN2, LINGO1, MAN2B2, MT1E, MT1F, MT1G, MT1X, MT2A, MUC1, NCKAP5, NSUN2, OAF, PCBD2, PCK1, PLA2G2A, PRDX6, PTPRR, RASGEF1B, REG1A, SMCO4, TMC5, TOX, ZBTB7B

Column: 41467_2024_51580_MOESM7_ESM.xlsx-Mature_Colonocyte_AC-Unnamed_0
Genes (209): ABHD5, ABRACL, ABTB2, ACTR3, ADAR, ADH1C, ADTRP, AK3, AKR1B10, AKR7A3, ANKRD31, AP1S1, APOL6, ARF6, ARHGEF5, ASB3, ATL2, ATP10B, ATP5F1A, ATP5PD, ATXN7L1, BAK1, BBS9, BCAS4, C19orf33, C1orf21, CA1, CA11, CA2, CACNA1E, CALM2, CAT, CBLB, CD164, CD177, CD74, CD9, CDH18, CDIPT, CEACAM6, CLIP2, CNDP2, CYCS, CYP2B6, DAPK3, DDX5, DDX51, DLG2, DMBT1, DMD, DMGDH, DNAJC15, DSG2, DSP, DTWD2, EGLN1, EIF4G2, ELF2, ELOVL6, EMP1, ENPP3, EPB41L2, FAM120A, FBXO34, FKBP1A, GAREM1, GHITM, GSDMB, H1-0, H2AC6, HADH, HK2, HLA-DRA, HLA-DRB1, HLA-E, HLA-F, HNRNPA1, HNRNPK, HPSE2, HSD17B11, HSP90B1, HSPA1A, HSPA1B, HTATIP2, ICA1L, IDH1, IGF2R, IGSF1, IRF1, ISG15, ITM2B, JAK2, KANSL1, KAZN, KCNMA1, KDELR2, KDM4B, KDM6A, KIAA0825, KIAA1217, KLF4, LCN2, LINGO1, MACF1, MAL2, MAN2B2, MAP3K13, MDK, MED15, METTL8, MGAM2, MGAT5, MGST1, MKLN1, MOGAT2, MPC2, MRPL34, MT1G, MUC1, MUC12, MUC20, MUC3A, MUC4, MYD88, MYO7B, NCKAP5, NCOA4, NDUFAB1, NOL4L, NPEPPS, NPIPB3, NSUN2, NXPE1, OAF, OAS1, OST4, PABPC1, PCBD2, PCK1, PEPD, PERP, PIM1, PLA2G2A, PLAAT4, PLCD1, PLIN2, PLP2, PRDX6, PRELID3B, PRKCA, PRKCZ, PRR15, PRRC2C, PSMB8, PSMB9, PTPRR, RAB11A, RAB11FIP1, RAP1GAP2, RASGEF1B, RECQL5, RETREG1, RNF213, RPS16, SACK1E, SARAF, SBDS, SDHD, SGPP2, SH3BGRL2, SLC17A4, SLC22A5, SLC35F2, SLC39A5, SLC9A3, SMCO4, SOD2, STOM, SUMO2, SYNJ2, TAP2, TDP2, TFG, TFRC, TMC5, TMCC2, TMED10, TMEM117, TMEM59, TMSB10, TMT1A, TOB1, TPM3, TSC22D1, TSKU, TUBB, TXN, UBE2A, UGT2B17, UQCRFS1, USP53, VEGFA, VPS4B, WDFY1, XDH, XYLT1, YBX1, ZBTB7B, ZNFX1

Column: 41467_2024_51580_MOESM7_ESM.xlsx-BEST4_OTOP2_AC-Unnamed_0
Genes (32): ANXA4, BBS9, CD74, CDX2, CKB, CNTN4, DMBT1, EGLN1, EPHA6, FCGBP, HDAC9, HLA-DRB1, HLA-F, HMGCS2, ICA1L, IFI27, LCN2, LINGO1, MUC2, MUC4, NEBL, PCBD2, PLA2G2A, PRUNE2, REG1A, S100P, SORCS2, SPINK1, TFF3, TMC5, TOX, ZNF730
